Paper: PMC11813851
Source: Rummagene, which extracts columns of genes from supplementary tables. Genes are given as human symbols even where the study used another organism, and not in the table's order.

Column: 12672_2025_1910_MOESM2_ESM.xlsx-Sheet1-Table_S1_Histamine-related_genes_extracted_from_genecard_database
Genes (1523): AADAT AASS ABAT ABCB1 ABCB11 ABCC2 ABCC3 ABCC4 ABCC8 ABCG2 ABL1 ABL2 ACAP2 ACE ACE2 ACHE ACKR5 ACP5 ACTN4 ADA ADAM10 ADAM17 ADAM33 ADAMTS13 ADAMTSL1 ADAT3 ADCY1 ADCY10 ADCYAP1 ADCYAP1R1 ADGRB2 ADGRE2 ADGRE5 ADGRF1 ADGRF5 ADGRG1 ADGRG3 ADGRG5 ADGRG6 ADGRV1 ADH1B ADH1C ADH7 ADIPOQ ADK ADM ADORA1 ADORA2A ADORA2B ADORA3 ADPRH ADRA1A ADRA1B ADRA1D ADRA2A ADRA2B ADRA2C ADRB1 ADRB2 ADRB3 ADSL AGFG1 AGK AGRP AGTR1 AGTR2 AGXT2 AHR AHSP AIFM1 AIMP1 AKR1A1 AKT1 AKT2 ALB ALDH18A1 ALDH1B1 ALDH2 ALDH4A1 ALDH9A1 ALOX12 ALOX5 ALOX5AP ANGPT1 ANGPT2 ANO1 ANXA1 ANXA2 ANXA5 ANXA6 AOC1 AOC2 AOC3 AOX1 AP3B1 APEX2 APLN APLNR APOA1 APOA4 APOE APP AQP4 AQP5 AR AREG ARF6 ARHGEF11 ARHGEF12 ARHGEF2 ARHGEF25 ARID1A ARRB2 ASCL1 ASNS ASXL1 ATL1 ATL3 ATP11C ATP1A2 ATP2A3 ATP2B4 ATP2C1 ATP4A AVP AZIN2 AZU1 B3GAT1 BAK1 BAX BCAR1 BCAT1 BCAT2 BCHE BCL2 BCL2L1 BCR BDKRB1 BDKRB2 BDNF BECN1 BGLAP BIRC5 BLOC1S5 BLVRB BMI1 BMP6 BMX BPI BRD4 BRS3 BTK C1QBP C1R C1S C3 C3AR1 C4A C4B C4B_2 C5 C5AR1 CA1 CA12 CA14 CA2 CA4 CA5A CA5B CA6 CA7 CA9 CABP1 CACNA1A CACNA1C CACNA1S CACNA2D3 CAD CADPS CALB2 CALCA CALCRL CALHM1 CALR CAMK2A CAMK2B CAMK2G CAMP CANT1 CANX CARNMT1 CASP1 CASP2 CASP3 CASP6 CASP8 CASP9 CASR CAST CAT CAV1 CAV2 CAV3 CBL CBS CCK CCKAR CCKBR CCL1 CCL11 CCL13 CCL16 CCL17 CCL18 CCL2 CCL22 CCL24 CCL26 CCL3 CCL4 CCL5 CCL7 CCL8 CCN2 CCNB1 CCR1 CCR3 CCR4 CCR5 CCR7 CCR8 CD14 CD160 CD2 CD22 CD226 CD300C CD33 CD36 CD38 CD3E CD4 CD40 CD40LG CD44 CD46 CD47 CD55 CD59 CD63 CD69 CD70 CD79A CD80 CD86 CD9 CDC25C CDC42 CDH1 CDH5 CDIPT CDK2 CDK4 CDKN1A CDKN1B CDKN3 CEBPB CEMIP CEMIP2 CERK CETP CFH CFI CFL1 CFP CFTR CGA CGN CHAT CHEK1 CHGA CHRM1 CHRM2 CHRM3 CHRM4 CHRM5 CHRNA1 CHRNA3 CHRNA4 CHRNA7 CHRNB1 CHRNB4 CISH CLC CLCA1 CLCA2 CLDN5 CLEC4A CLEC4E CLEC7A CLIC4 CLNS1A CMA1 CNDP2 CNP CNR1 CNTF COG2 COL17A1 COL18A1 COL4A5 COMT COPA COX5A CP CPA3 CPE CPN1 CPOX CPQ CR1 CRACR2A CREB1 CRH CRHR1 CRHR2 CRKL CRP CSF1 CSF2 CSF2RA CSF2RB CSF3 CSF3R CSK CSN1S1 CSN3 CSNK2B CST1 CSTA CTLA4 CTNNA1 CTNNB1 CTNNBIP1 CTNND1 CTPS1 CTPS2 CTRL CTSB CTSC CTSG CTSH CTSL CTSS CTU1 CXCL1 CXCL10 CXCL11 CXCL12 CXCL2 CXCL5 CXCL8 CXCL9 CXCR1 CXCR2 CXCR3 CXCR4 CYCS CYP11A1 CYP1A1 CYP1A2 CYP20A1 CYP21A2 CYP26C1 CYP27B1 CYP2A6 CYP2B6 CYP2C19 CYP2C8 CYP2C9 CYP2D6 CYP2E1 CYP2J2 CYP3A4 CYP3A5 CYP3A7 CYP4F12 CYP4F3 CYSLTR1 CYSLTR2 DAO DBH DCN DCTN2 DDAH1 DDC DDR1 DEFA4 DEFB1 DEFB103B DEFB118 DEFB127 DEFB4A DGKA DGKH DGKQ DHFR DIAPH1 DIO2 DLL4 DMGDH DNAH8 DNM1 DNM1L DNM3 DOK1 DPEP2 DPH3 DPP4 DPT DRD1 DRD2 DRD3 DRD4 DRD5 DST DSTN DUSP19 DYNC1H1 EARS2 ECE1 EDN1 EDN2 EDN3 EDNRA EDNRB EEF1D EFHD2 EGF EGFR EGR1 EHMT2 EIF2AK2 EIF4EBP1 ELANE ELK1 ELN ELOVL4 ELOVL5 ELP1 ELP2 ELP3 ELP4 ELP5 ELP6 ENO2 ENPP3 EPCAM EPHA3 EPHX1 EPRS1 EPS15 EPX ERAS ERBB2 ESR1 ESR2 ETS1 EXO1 EZH2 EZR F10 F11 F12 F2 F2R F2RL1 F2RL2 F2RL3 F3 F9 FAAH FABP1 FAS FASLG FASN FCER1A FCER1G FCER2 FCF1 FCGR1A FCGR2A FCGR2B FCGR3A FCRL6 FES FGA FGF1 FGF10 FGF2 FGF7 FGFR1 FGFR2 FHIT FIGN FIP1L1 FLG FLT1 FLT3 FMO1 FMO2 FMO3 FMO5 FN1 FOLH1 FOS FOXH1 FOXJ1 FPGS FPR1 FPR2 FPR3 FTCD FUT4 FYB1 FYN FZD4 GAB2 GABBR1 GABBR2 GABRA1 GABRA4 GABRB1 GABRB2 GABRB3 GABRD GABRG2 GABRG3 GABRR1 GAD1 GAD2 GAL GALR1 GAMT GAPDH GAS2 GAST GATA2 GATA3 GCG GCGR GCH1 GCLC GDF15 GDI1 GFAP GFPT1 GFPT2 GGCX GGT1 GGT5 GGT6 GGT7 GH1 GHR GHRH GHRL GLRA1 GLRA2 GLRA3 GLRB GLS GLS2 GLUD1 GLUD2 GLUL GMNN GNA11 GNA15 GNAI1 GNAI2 GNAO1 GNAQ GNAS GNB3 GNB5 GNRH1 GNRHR GOT1 GOT1L1 GOT2 GP1BA GP6 GP9 GPR149 GPR151 GPR32 GPR39 GPR52 GPR55 GPR61 GPRC6A GPT GPT2 GRB2 GRK2 GRK3 GRK5 GRK6 GRM1 GRM2 GRM3 GRM5 GRP GSDMB GSK3B GSN GSR GSTM1 GSTM3 GSTP1 GSTT1 GUCY2C GUSB GYPC GZMA GZMB HAL HAO2 HAS2 HAVCR1 HBA1 HBB HBEGF HBG1 HBG2 HBS1L HCRT HCRTR1 HCRTR2 HDAC4 HDAC9 HDC HECA HELLS HES1 HGF HGS HIF1A HLA-A HLA-B HMGB1 HMGCR HMOX1 HMOX2 HNMT HP HPCA HPRT1 HPS3 HPS4 HPS5 HRAS HRH1 HRH2 HRH3 HRH4 HS3ST6 HSP90AA1 HSP90AB1 HSPA4 HSPA8 HSPB1 HSPG2 HTN1 HTN3 HTR1A HTR1B HTR1D HTR1E HTR2A HTR2B HTR2C HTR3A HTR6 HTR7 HVCN1 HYKK IAPP ICAM1 ICAM2 ICAM3 IFNA1 IFNA10 IFNA13 IFNA14 IFNA16 IFNA2 IFNA21 IFNA4 IFNA5 IFNA6 IFNA7 IFNA8 IFNG IFNL1 IGF1 IGF1R IGF2 IGFBP4 IKBKE IKBKG IKZF5 IL10 IL11 IL12B IL13 IL13RA1 IL13RA2 IL15 IL16 IL17A IL18 IL18R1 IL1A IL1B IL1R1 IL1RAPL2 IL1RN IL2 IL24 IL25 IL2RA IL2RB IL3 IL31 IL33 IL33R IL37 IL3RA IL4 IL4I1 IL4R IL5 IL5RA IL6 IL6R IL7 IL9 IMPACT INPP5D INPPL1 INS INTS10 INTS3 INTS5 IPMK ISL1 ITCH ITGA1 ITGA2 ITGA2B ITGA4 ITGA5 ITGAL ITGAM ITGAV ITGAX ITGB1 ITGB2 ITGB3 ITGB4 ITGB7 ITIH4 ITK ITPKB ITPR1 ITPR3 IVL JAG1 JAK2 JAK3 JAM3 JUN JUP KAT2A KAT2B KCNA5 KCNC2 KCND3 KCNE2 KCNH1 KCNH2 KCNJ10 KCNJ11 KCNJ15 KCNJ5 KCNMA1 KCNN4 KCNQ1 KCNQ2 KCNQ3 KCNQ5 KDM4A KDR KIF1A KISS1 KIT KITLG KLF4 KLF6 KLK1 KLK11 KLK3 KLKB1 KLRG1 KLRK1 KNG1 KRABD4 KRIT1 KRT1 KRT10 KTI12 LACTB LALBA LAMP1 LAMP2 LAMP3 LASP1 LAT LBR LCN2 LCP2 LEP LGALS3 LGR6 LHCGR LHX8 LIF LILRA2 LILRB3 LIPE LMNA LPAR1 LPAR3 LPL LPO LSP1 LTA LTA4H LTB4R LTB4R2 LTC4S LTF LY96 LYN LYST LYZ MACF1 MADD MALT1 MAOA MAOB MAP2 MAP2K1 MAP2K3 MAP2K4 MAP3K5 MAPK1 MAPK10 MAPK14 MAPK3 MAPK8 MAPK9 MAPRE1 MARCKS MASP1 MASP2 MBL2 MBP MC1R MC3R MC4R MC5R MCHR1 MCL1 MCM5 MCU MED14 MEN1 METTL22 MFGE8 MGMT MICU1 MIF MIP MLH1 MLN MLNR MLST8 MME MMP1 MMP13 MMP2 MMP3 MMP7 MMP8 MMP9 MMRN1 MOK MPIG6B MPL MPO MPP3 MRC1 MRGPRD MRGPRX1 MRGPRX2 MRGPRX4 MS4A2 MSR1 MT-ND1 MTOR MUC1 MUC2 MUC4 MUC5AC MUC5B MUC6 MUC7 MYC MYD88 MYL9 MYLK MYLK2 MYLK3 MYO5A MYO5B MYO5C MYOF MYRIP MYT1L MZT2A NADSYN1 NAGS NANS NAT1 NAT2 NCAM1 NCK1 NCR1 NCR2 NCR3 NEDD4L NEU1 NEUROG1 NEUROG2 NF1 NFKB1 NFKBIA NGF NGFR NIT2 NLRP3 NMB NMD3 NMT1 NMU NMUR1 NNMT NOD2 NOS1 NOS2 NOS3 NOTCH1 NOTCH4 NPB NPEPPS NPPA NPPB NPPC NPR1 NPR3 NPW NPY NPY1R NPY4R NPY5R NR1H2 NR1I2 NR3C1 NR4A1 NRP1 NRP2 NT5E NTF3 NTF4 NTRK1 NTRK2 NTRK3 NTS NTSR1 NTSR2 NUDT6 OAT OCRL ODC1 OLR1 OMP OPA1 OPLAH OPN1LW OPN1MW OPN1MW2 OPN1SW OPRK1 OPRL1 OPRM1 OPTN ORAI1 ORAI2 ORM1 ORM2 ORMDL3 OSBPL5 OSBPL8 OSM OSMR OXA1L OXER1 OXT OXTR P2RX1 P2RX4 P2RX7 P2RY1 P2RY12 P2RY14 P2RY2 P2RY4 PAFAH1B1 PAK1 PANX1 PARP1 PATL1 PBX1 PCDH12 PCNA PCSK1 PCSK6 PDCD6 PDE1A PDE1B PDE2A PDE3A PDE3B PDE4A PDE4B PDE4C PDE4D PDE5A PDE8A PDE8B PDGFA PDGFRA PDLIM5 PDYN PECAM1 PEMT PF4 PFDN4 PFKL PGC PI3 PI4K2A PI4K2B PIK3CA PIK3CB PIK3CG PIK3R1 PIP5K1C PITX2 PLA1A PLA2G10 PLA2G1B PLA2G2A PLA2G3 PLA2G4A PLA2G6 PLAT PLAU PLAUR PLCB1 PLCB2 PLCB3 PLCB4 PLCD1 PLCG1 PLD1 PLEC PLEK PLEKHN1 PLG PLTP PNCK PNLIP PNMT PNOC POMC POU2AF1 POU2F2 POU4F1 POU5F1 PPA1 PPARA PPARD PPARG PPARGC1A PPAT PPBP PPIG PPP1R12A PPP1R14A PPP2CA PPP3CA PPRC1 PRCP PRDM12 PRG2 PRG3 PRKAB1 PRKACA PRKAR1A PRKCA PRKCB PRKCD PRKCE PRKCG PRKCQ PRKG1 PRKG2 PRL PRLH PRMT5 PSAT1 PSIP1 PSMC4 PSMG4 PTAFR PTEN PTGDR PTGDR2 PTGDS PTGER2 PTGER3 PTGER4 PTGFR PTGIS PTGS1 PTGS2 PTH PTK2 PTK2B PTMA PTPA PTPMT1 PTPN11 PTPN3 PTPN6 PTPRC PTPRN PVALB PXN PYY QDPR QPCT RAB11A RAB11B RAB11FIP1 RAB11FIP2 RAB11FIP3 RAB11FIP4 RAB11FIP5 RAB18 RAB25 RAB27A RAB35 RAB3B RAB3D RAB44 RAB8A RAC1 RAF1 RALA RAMP1 RAMP2 RAMP3 RAP1GAP RAP2A RAPGEF3 RARA RARB RARS1 RASA1 RASA3 RASA4 RASA4B RBM24 RCAN1 RCAN2 RDH11 RECK RELA REN RETREG1 RETREG3 RGN RGS19 RGS2 RGS4 RGS5 RGS7 RHO RHOA RHOD RIGI RLN1 RLN2 RLN3 RNASE3 RNPC3 ROCK1 ROCK2 RPS6KB1 RPSA RUNX1 RYR1 S100A10 S100A12 S100A13 S100A6 S100A7 S100A8 S100B S1PR2 S1PR3 SAG SARM1 SAT1 SCG2 SCG5 SCGB1A1 SCIN SCN11A SCN9A SCP2 SCT SEC31A SELE SELL SELP SELPLG SERPINA3 SERPINA6 SERPINC1 SERPINE1 SERPING1 SFTPD SGCB SGK1 SH2D2A SH2D4B SHC1 SHROOM3 SI SIGLEC5 SIGLEC8 SIGMAR1 SIK2 SLA SLC10A1 SLC10A2 SLC10A4 SLC16A1 SLC18A1 SLC18A2 SLC18A3 SLC18B1 SLC22A1 SLC22A15 SLC22A16 SLC22A2 SLC22A3 SLC22A4 SLC22A5 SLC22A6 SLC22A8 SLC24A1 SLC24A3 SLC24A4 SLC25A23 SLC29A4 SLC2A4 SLC34A1 SLC44A2 SLC47A1 SLC47A2 SLC4A1 SLC4A2 SLC5A10 SLC6A2 SLC6A3 SLC6A4 SLC7A1 SLC7A8 SLC8A1 SLC8A2 SLC8A3 SLC9A1 SLC9A4 SLCO1A2 SLCO1B1 SLCO1B3 SLCO2B1 SLK SLPI SLURP1 SMAD2 SMN1 SMN2 SMOX SNAI2 SNAP23 SNAP25 SNCA SNX4 SNX6 SOCS1 SOCS3 SOD1 SOD2 SOD3 SOS1 SOX10 SOX11 SPG7 SPHK1 SPIRE1 SPN SPTLC1 SPTLC2 SRC SRD5A1 SRF SRGN SRSF2 SSH1 SST SSTR2 STAT1 STAT3 STAT4 STAT5A STAT6 STEAP3 STIM1 STIM2 STK26 STK39 STX2 STX3 STX4 STXBP1 STXBP3 SYK SYP SYT1 SYTL4 TAAR1 TAB1 TAB2 TAB3 TAC1 TAC3 TAC4 TACR1 TACR2 TACR3 TAGLN TAS2R10 TAS2R31 TAS2R46 TAT TBC1D10A TBXA2R TBXAS1 TCN1 TEAD4 TEC TEK TET2 TF TFF3 TFPI TFRC TGFA TGFB1 TGIF1 TGM2 TGM3 TGM4 TH THAP4 THBD THBS1 THG1L THPO TIAM1 TIMP1 TIMP2 TJP1 TKT TLR1 TLR2 TLR3 TLR4 TLR7 TLR9 TMBIM4 TMEM184B TMEM245 TMEM266 TMEM79 TMPO TMPRSS15 TNF TNFRSF18 TNFRSF1A TNFRSF1B TNFRSF8 TNFSF11 TNFSF4 TNFSF8 TNPO1 TOLLIP TP53 TPH1 TPMT TPSAB1 TPSB2 TPSD1 TPT1 TREM1 TRH TRPA1 TRPC1 TRPC3 TRPC4 TRPC5 TRPC6 TRPM3 TRPM4 TRPV1 TRPV2 TRPV3 TRPV4 TSC22D3 TSLP TSPAN18 TSPAN4 TSPO TUBB3 TXK TYR UBE2I UCN UCN2 UCP1 UCP2 UCP3 UGT1A1 UGT1A3 UGT1A8 UGT2B15 UNC13D UROC1 USP1 UTS2 VAMP2 VAMP3 VAMP7 VAMP8 VASP VAV1 VCAM1 VCL VDAC1 VDAC2 VDR VEGFA VEGFB VEGFC VGF VIM VIP VIPR1 VPS45 VTI1B VTN VWF WIPF1 WNK1 WNK4 WNT3A XCL1 XDH XPNPEP2 YAP1 ZACN ZAP70 ZNF219 ZNF267 ZNF318

Column: 12672_2025_1910_MOESM3_ESM.xlsx-Sheet1-Table_S2_Results_of_two-sample_drug-target_MR_analyses_for_pancreatic_cancer
Genes (311): ABCA3 ABCG1 ABHD12 ACACB ACP3 ACP6 ADAM28 ADAMDEC1 ADAMTSL4 ALDH1A1 ALDH1B1 ALDH2 ANKK1 APOBEC3A APOL1 ATP1B1 ATP2A3 AXIN2 AXL BLK BLM BMP1 BMP6 BMP8A BSG BTN3A1 C1QA CALU CAMK1 CASP2 CASP6 CAT CATSPER1 CCR2 CCR3 CCR4 CCR7 CCRL2 CD226 CD68 CD8A CD9 CD96 CDC42 CDH13 CEACAM3 CELA1 CGREF1 CHAD CHADL CHI3L1 CHI3L2 CHL1 CISD1 CLCN3 COL13A1 COL24A1 COQ8B CPM CPXM1 CREG1 CSF2RB CST3 CXCL1 CXCL10 CXCL8 CXCR4 CXCR5 CYB5D2 CYP1B1 CYP26B1 CYP2J2 DCPS DEFA4 DGAT1 DHRS13 DNAJA1 DNASE1L3 DPP7 DRD4 DYRK1B EFNA5 ELANE EMILIN1 EMILIN2 EPDR1 EPHB3 EPHB4 ERBB2 ERCC5 ERP44 F2R F5 FAAH FAM20A FBLN7 FBN1 FCGR2A FCGR2C FCRL2 FCRL3 FER FFAR4 FKBP15 FKRP FMOD FPR1 FPR3 FREM1 GALNS GFPT1 GGPS1 GLB1 GPA33 GPR141 GPR83 GPX3 GPX7 GRK5 GRK6 GSTK1 GSTM1 GSTO2 GZMA H4C16 H4C4 HDAC11 HDC HEXA HILPDA HLA-DPB1 HSD3B7 HSPG2 IFIT1 IFNAR1 IGF1R IL10RB IL12A IL12RB2 IL18BP IL1R2 IL34 IL4R IL7R IMPDH2 ITGA2 ITGAE ITGAV ITGAX ITIH4 ITK JAK1 JAM3 KBTBD2 KCNK6 KCNN4 KHK KL KLHL12 KLHL2 KLHL27 KSR1 LACTB LAD1 LAP3 LEPR LILRA2 LIPE LIPN LNPEP LPAR5 LRRK2 LRRN1 LRRN3 MADCAM1 MAK MAN1B1 MAP2K4 MAP2K5 MAP3K1 MAP3K9 MAP4K4 MAPK9 MARK2 MARK4 MAST4 MFNG MGMT MGST1 MGST3 MMP1 MMP11 MMP17 MST1 MTAP NAAA NCEH1 NECTIN2 NECTIN3 NEGR1 NEK1 NELL2 NENF NOD2 NOS2 NR1D1 NR2C2 NTSR1 OPN3 OPRL1 OVGP1 PAK1 PCOLCE PDCD1LG2 PDE3B PDE4A PDE4B PDGFB PGGT1B PI16 PIGT PIK3C2A PIK3C3 PKN1 PLA2G12A PLA2G4A PLAUR POGLUT1 POR PPIF PPIL3 PPM1B PPP3CA PRAME PRKG2 PRMT3 PROCR PSMA4 PTBP1 PTGDR2 PTGFRN PTK7 PTPN7 RAD51 RNASE2 RNASE3 RNPEP ROR2 SCD SERPINB8 SERPING1 SERPINI1 SHISA2 SIDT2 SLC15A2 SLC19A1 SLC1A7 SLC22A15 SLC22A17 SLC28A3 SLC5A11 SLC6A16 SLC6A20 SLC7A5 SLCO4A1 SMPDL3A SOD1 SORD SRGN SRPK1 SSTR3 ST3GAL4 STAT5B STIM2 STK10 STK32C STK38L STK39 SULT1B1 TAC3 TARS1 TBXAS1 TESK2 TGFBI THBS3 THRA TLR1 TLR5 TNFAIP6 TNFRSF10D TNFSF10 TNFSF14 TPCN2 TPMT TRIO TRPC3 TRPM2 TRPM4 TRPV2 TSPO TTK TUBA1C TUBB2A UBA2 UCHL3 UGCG VEGFB VPREB1 VWF WNK2 ZP3
